Paper: PMC12367126
Gene lists read by software from the paper's tables and supplementary files (Rummagene). Names were converted to human gene symbols, whatever the organism studied; row order is not kept.

Column: pone.0330619.s001.docx-5-List_of_shared_key_genes_sKGs_from_PPI_network_based_on_different_topological_measures; pone.0330619.s001.docx-6-Table_S6_The_significant_prognostic_value_of_CpG_in_sKGs
Genes (6): CD74 CREB1 JUN MCL1 SCARB1 TFRC
